Paper: PMC5722558
Source: Rummagene, which extracts columns of genes from supplementary tables. Genes are given as human symbols even where the study used another organism, and not in the table's order.

Column: oncotarget-08-97231.nxml--Symbol
Caption: Totally, our co-injection strategy identified **2**  Appearance of tumor-associated candidate genes from TAFs identified in this study in published datasets comparing tumor stroma (TAF) and normal stroma (NF) from human tissuesPIRS100A4SLC43A2S100A2STAB1TTLCCT3FCHO2STAT3BMXS100A3
Genes (11): BMX, CCT3, FCHO2, PIR, S100A2, S100A3, S100A4, SLC43A2, STAB1, STAT3, TTL
